Source: Rummagene, which extracts columns of genes from supplementary tables. Genes are given as human symbols even where the study used another organism, and not in the table's order.

Genes (9): PITX2 KREMEN1 DVL1 JUN LRP5 NKD1 CTNNB1 CCND1 FZD8
Column: v1.xml-Table_1-Genea

Genes (5): MMP7 VANGL2 SOX17 DAB2 LEF1
Column: v1.xml-Table_1-Geneb

Paper: PMC4993677
